Paper: PMC6499450
Gene lists read by software from the paper's tables and supplementary files (Rummagene). Names were converted to human gene symbols, whatever the organism studied; row order is not kept.

Column: bsr-39-bsr20182179.nxml--Unnamed_0
Caption: a total of 212 DEGs (Figure 1) and listed the top 19 DEGs in **Table 1**  The top nineteen of DEGsPELI2HDCEFNA5EMBDYNC2H1CPA3CARD11IL1RL1PLEKHH2MEIS3P1C6orf141IRAK3PRKAR2BSIGLEC6ZBTB10ABI3BPTYRP1ENPP5ARL14
Genes (18): ABI3BP ARL14 C6orf141 CARD11 CPA3 DYNC2H1 EFNA5 EMB ENPP5 HDC IL33R IRAK3 PELI2 PLEKHH2 PRKAR2B SIGLEC6 TYRP1 ZBTB10
